Paper: PMC8807552 (part 8 of 8)
Source: Rummagene, which extracts columns of genes from supplementary tables. Genes are given as human symbols even where the study used another organism, and not in the table's order.

Column: Table5.XLSX-附表3-Unnamed_220
Caption: Click here for additional data file
Genes (36): AAK1, BLK, BMP6, BTK, CASP1, CELA1, CLEC16A, CXCL6, ENO1, FOLR2, FRZB, IL10RA, IL12B, IL32, ITGAV, LTB4R, MMP7, MUC1, NPSR1, OPRD1, PLA2G1B, PLB1, PNP, PPARA, PSMB9, RAG2, RASGRP1, ROCK2, S1PR1, SGPL1, SIRT1, SLC6A14, TLR9, TPMT, TSPO, VDR

Column: Table5.XLSX-附表3-Unnamed_221
Caption: Click here for additional data file
Genes (37): AKR1B1, BDKRB1, BDKRB2, BTLA, C5AR1, CASP1, CD19, CD36, CD4, CTSS, CXCR5, FBN1, FRZB, GZMB, HMGCR, HSPB1, HTRA1, IL22, IL22RA1, IL32, IRAK1, LTBR, MCL1, PDE4D, PIK3CD, PLA2G1B, PSMB9, RAG2, SFTPD, SH2D1A, SLC36A2, STAT1, TAT, TGFB2, TINAGL1, WAS, ZNF627

Column: Table5.XLSX-附表3-Unnamed_222
Caption: Click here for additional data file
Genes (40): BACE1, BLK, BTK, BTLA, C5, C5AR1, CD36, CELA1, CLEC16A, CR1, CTSB, CTSS, DHFR, EBP, ENO1, G6PD, GZMB, HMGCR, IL12B, IL18BP, IL18R1, IL33, IRAK1, ITGA4, LTBR, LTF, MCL1, NLRP12, P2RX7, PIK3CD, PRKCB, S1PR1, SIRT1, STAT1, TF, TINAG, TLR9, TPMT, TSPO, TXNRD1

Column: Table5.XLSX-附表3-Unnamed_223
Caption: Click here for additional data file
Genes (40): ADORA3, BDKRB2, BLK, CALCA, CASP10, CCN6, CD19, CD36, CR1, CSF2RA, EBP, ESRRA, G6PD, IL10RA, IL18R1, IL1R2, IL22, IL32, INS, LTBR, MVK, NLRP12, P2RX7, PDE4B, PPARA, PRKCB, PRKCD, PTGDR, ROCK2, S1PR1, SELL, SH2D1A, SIRT1, SUPT20H, TDRD1, TF, TINAGL1, TLR9, WAS, XDH

Column: Table5.XLSX-附表3-Unnamed_224
Caption: Click here for additional data file
Genes (36): BMP6, BTK, BTLA, C5, CASP10, CELA1, CSF3, CTSB, CTSG, DDX25, DHFR, FOLR2, IL12A, IL12B, IL22RA1, IL33, INS, ITGA4, JAM3, LTB4R, MAPK12, NLRP12, P2RX7, PDE4B, PLA2G1B, PNP, PPARA, PRKCB, PSMB9, ROCK2, SELL, SGPL1, SIRT1, TINAG, TNFRSF13C, XDH

Column: Table5.XLSX-附表3-Unnamed_225
Caption: Click here for additional data file
Genes (36): ADORA3, BMP6, BTK, C4B, C5AR1, CASP1, CASP10, CCN6, CD36, CR1, CSF3, CXCR5, ESRRA, FBN1, FOLR2, HLA-A, IL12B, IL18R1, ITGAV, LTBR, PDE4B, PDE4D, PIK3CD, PIWIL1, PLA2G1B, PNP, RAG2, RASGRP1, ROCK2, SGPL1, SIRT1, SRF, TDRD1, WAS, XDH, ZNF627

Column: Table5.XLSX-附表3-Unnamed_226
Caption: Click here for additional data file
Genes (35): BDKRB1, BMP6, BTK, C5, CASP1, CD36, CTSG, CTSS, CXCR5, DDX25, EBP, ENO1, FBN1, IL12A, INS, MAPK12, MMP14, MMP7, NLRP12, OPRD1, P2RX7, PDE4B, PIK3CD, PIWIL2, PNP, S1PR1, SELL, SFTPD, SIRT1, STAT1, TNFSF12, TPMT, TSPO, VDR, WAS

Column: Table5.XLSX-附表3-Unnamed_227
Caption: Click here for additional data file
Genes (36): AAK1, C5, C5AR1, CASP1, CD36, CD4, CDH11, CILP, CSF3, CTSS, ENO1, FBN1, FOLR2, HAS1, HSPB1, IL1R2, KLRK1, LTBR, LTF, MAEL, MVK, NLRP12, OPRD1, PDE4B, PDE4D, PIWIL1, PTGDR, RAG2, RASGRP1, S1PR1, SH2D1A, TINAGL1, TLR9, TSPO, TYR, XDH

Column: Table5.XLSX-附表3-Unnamed_228
Caption: Click here for additional data file
Genes (36): AAK1, AKR1B1, BMP6, CALCA, CASP10, CD19, CDH11, CTSB, CTSF, CTSS, CXCR5, EBP, HLA-A, HSPB1, IL1R2, IL33, IRAK1, MCL1, MMP7, NFKB1, NLRP12, P2RX7, PDE4D, PIWIL2, PRKCB, SFTPD, SH2D1A, STAT1, TF, TINAG, TNFRSF13C, TPMT, TSPO, TXNRD1, TYR, XDH

Column: Table5.XLSX-附表3-Unnamed_229
Caption: Click here for additional data file
Genes (34): BLK, BMP6, C4B, CCN6, CELA1, CTSB, ENO1, ESRRA, FBN1, GAK, HMGCR, HSPB1, ICOS, IL12A, IL1R2, ITGA4, ITGAV, LTF, MAEL, MCL1, MMP14, MUC1, P2RX7, PRKCB, RAG2, ROCK2, SYVN1, TDRD1, TDRD7, TF, TLR9, TSPO, TYR, XDH

Column: Table5.XLSX-附表3-Unnamed_230
Caption: Click here for additional data file
Genes (34): AAK1, AKR1B1, BDKRB2, BMP6, BTK, C5AR1, CALCA, CCN6, CSF2RA, CTSG, DDX25, G6PD, GNAQ, HAS1, IL12A, IL1R2, IL22RA1, IL33, ITGA4, MAEL, MAPK12, PRKCB, PSMB9, PTGDR, RASGRP1, ROCK2, SGPL1, SH2D1A, SIRT1, SLC6A14, STAT1, TDRD6, TF, TNFSF12

Column: Table5.XLSX-附表3-Unnamed_231
Caption: Click here for additional data file
Genes (33): AKR1B1, BDKRB1, CDH11, CILP, CTSB, CTSG, FBN1, GAK, GZMB, HMGCR, IL10RA, IL12B, ITGAV, KLRK1, LTB4R, MUC1, NFKB1, OPRD1, PDE4B, PIWIL1, PPARA, PRG4, PRKCB, RASGRP1, ROCK2, SAA2, SFTPD, SIRT1, SLC36A2, TAT, TDRD1, TLR9, TXNRD1

Column: Table5.XLSX-附表3-Unnamed_232
Caption: Click here for additional data file
Genes (33): AKR1B1, BACE1, BDKRB1, C5AR1, CASP1, CCN6, CD36, CDH11, CELA1, CILP, CR1, CR2, DDX25, G6PD, HLA-A, HMGCR, HSPB1, ICOS, IL33, ITGA4, LTBR, LTF, PDE4A, PIWIL2, PNP, PSMB9, ROCK2, SFTPD, SYVN1, TINAGL1, TNFSF12, TSPO, WAS

Column: Table5.XLSX-附表3-Unnamed_233
Caption: Click here for additional data file
Genes (31): ADORA3, BDKRB1, BTK, C5, C5AR1, CALCA, CELA1, CTSF, CTSG, G6PD, GNAQ, GZMB, HGD, HLA-A, HMGCR, ICOS, INS, KLRK1, LTF, MAEL, MCL1, MMP14, NLRP12, P2RX7, PIWIL1, PLA2G1B, PPARA, PTGDR, SIRT1, TF, TINAG

Column: Table5.XLSX-附表3-Unnamed_234
Caption: Click here for additional data file
Genes (30): AAK1, BTK, C5AR1, CALCA, CASP10, CILP, CR1, CR2, CSF3, FRZB, G6PD, HAS1, HSPB1, HTRA1, ITGA4, ITGAV, LTBR, MMP14, MUC1, P2RX7, PDE4A, PDE4B, PIK3CD, PIWIL2, PPARA, PRKCB, SIRT1, TDRD7, TNFRSF13C, XDH

Column: Table5.XLSX-附表3-Unnamed_235
Caption: Click here for additional data file
Genes (29): BMP6, CASP1, CD36, FRZB, GAK, HAS1, HLA-A, IL12A, INS, ITGAV, LECT2, LTBR, MAEL, MUC1, NFKB1, NPSR1, P2RX7, PDE4B, PLA2G1B, PPARA, PSMB9, PTGDR, ROCK2, S1PR1, SIRT1, SLC6A14, STAT1, TDRD1, TNFSF12

Column: Table5.XLSX-附表3-Unnamed_236
Caption: Click here for additional data file
Genes (29): AAK1, AKR1B1, CD19, CD36, CSF3, CTSF, CTSS, DDX25, FBN1, GZMB, HSPB1, HTRA1, IL18BP, ITGAV, MMP14, NFKB1, NLRP12, PDE4A, PIK3CD, PNP, PSMB9, PTGDR, RASGRP1, SGPL1, SLC36A2, SYVN1, TLR9, TNFRSF13C, TNFSF12

Column: Table5.XLSX-附表3-Unnamed_237
Caption: Click here for additional data file
Genes (29): BACE1, C5AR1, CASP1, CR1, DHFR, G6PD, GAK, GNAQ, GZMB, HAS1, HMGCR, HSPB1, IL18BP, IL22, ITGAV, KLRK1, MCL1, MMP7, NLRP12, PIWIL1, PLA2G1B, PRKCD, S1PR1, SFTPD, STAT1, SYVN1, TF, TNFSF12, XDH

Column: Table5.XLSX-附表3-Unnamed_238
Caption: Click here for additional data file
Genes (29): ABCG2, AKR1B1, BACE1, BMP6, CR1, CR2, CTSS, EBP, ESRRA, G6PD, GNAQ, HSPB1, IL1R2, IL33, INS, JAM3, KLRK1, LTF, MAPK12, MCL1, NFKB1, PIK3CD, PIWIL2, PLA2G1B, PRKCD, RAG2, TF, TLR9, XDH

Column: Table5.XLSX-附表3-Unnamed_239
Caption: Click here for additional data file
Genes (28): BACE1, BMP6, CALCA, CSF3, DHFR, HMGCR, HSPB1, IL10RA, IL1R2, IL22, INS, JAM3, LTBR, MAEL, MCL1, NPSR1, OPRD1, PDE4D, PIK3CD, PIWIL2, PPARA, PRKCB, S1PR1, SAA2, SRF, STAT1, SYVN1, TF

Column: Table5.XLSX-附表3-Unnamed_240
Caption: Click here for additional data file
Genes (24): AAK1, BACE1, BDKRB2, CD19, CR2, CSF3, ESRRA, FBN1, G6PD, GNAQ, HTRA1, ICOS, IL33, MUC1, P2RX7, PDE4A, PRKCB, ROCK2, S1PR1, SRF, STAT1, TLR9, TSPO, ZNF334

Column: Table5.XLSX-附表3-Unnamed_241
Caption: Click here for additional data file
Genes (26): AKR1B1, BDKRB1, BDKRB2, BTK, CD19, CR2, DHFR, GAK, IL10RA, IL18BP, IL33, ITGA4, ITGAV, MAPK12, MMP7, NPSR1, OPRD1, PDE4A, PLA2G1B, PSMB9, ROCK2, TDRD7, TF, TLR9, VDR, ZNF334

Column: Table5.XLSX-附表3-Unnamed_242
Caption: Click here for additional data file
Genes (23): BDKRB1, C5AR1, CD4, ESRRA, FRZB, GZMB, HMGCR, HTRA1, ICOS, IL22, NPSR1, OPRD1, PDE4D, PIK3CD, PLA2G1B, PRKCD, RAG2, SIRT1, TDRD6, TNFSF12, TXNRD1, VDR, ZNF627

Column: Table5.XLSX-附表3-Unnamed_243
Caption: Click here for additional data file
Genes (23): BTK, C5AR1, CD36, CD4, CELA1, CR1, G6PD, HTRA1, IL33, IRAK1, JAM3, KLRK1, LECT2, LTBR, MAPK12, OPRD1, PDE4B, PDE4D, PIK3CD, S1PR1, STAT1, TDRD1, TSPO

Column: Table5.XLSX-附表3-Unnamed_244
Caption: Click here for additional data file
Genes (23): ABCG2, CASP1, CD36, CDH11, DDX25, FRZB, IL10RA, IL18BP, INS, IRAK1, LTBR, NLRP12, OPRD1, P2RX7, PDE4D, PPARA, S1PR1, SRF, TAP2, TAT, TLR9, TSPO, TYR

Column: Table5.XLSX-附表3-Unnamed_245
Caption: Click here for additional data file
Genes (22): ABCG2, ADORA3, BDKRB2, BLK, CD19, CD36, CSF3, HSPB1, ICOS, IL33, ITGAV, MCL1, NLRP12, P2RX7, PDE4D, PIWIL1, PLA2G1B, PRKCD, TNFRSF13C, TYR, XDH, ZNF334

Column: Table5.XLSX-附表3-Unnamed_246
Caption: Click here for additional data file
Genes (21): BDKRB2, BMP6, BTK, DHFR, IL10RA, IL1R2, ITGA4, JAM3, MMP7, NLRP12, PIK3CD, PIWIL2, SIRT1, SUPT20H, TF, TNFRSF13C, TNFSF12, TSPO, TXNRD1, VDR, XDH

Column: Table5.XLSX-附表3-Unnamed_247
Caption: Click here for additional data file
Genes (20): BMP6, CASP1, CD4, CSF2RA, ESRRA, FBN1, FRZB, HSPB1, IL22RA1, ITGAV, MAEL, PRKCB, S1PR1, SIRT1, SRF, STAT1, TXNRD1, TYR, XDH, ZNF627

Column: Table5.XLSX-附表3-Unnamed_248
Caption: Click here for additional data file
Genes (23): BACE1, BDKRB2, BMP6, BTK, CD19, CD36, CSF2RA, DHFR, FBN1, GAK, IL12B, MAEL, MAPK12, MCL1, PDE4B, PLB1, ROCK2, TAT, TF, TLR9, TNFSF12, VDR, ZNF334

Column: Table5.XLSX-附表3-Unnamed_249
Caption: Click here for additional data file
Genes (20): AAK1, AKR1B1, C5AR1, CD36, CD4, CELA1, ESRRA, FBN1, IL1R2, IL22, IRAK1, ITGA4, KLRK1, NLRP12, OPRD1, PNP, TPMT, TXNRD1, VDR, WAS

Column: Table5.XLSX-附表3-Unnamed_250
Caption: Click here for additional data file
Genes (20): AKR1B1, BLK, C5, CASP1, CD4, CSF2RA, HMGCR, HSPB1, IL33, IRAK1, LTBR, MAEL, MAPK12, NLRP12, PDE4D, PRKCB, SIRT1, TAT, TINAGL1, XDH

Column: Table5.XLSX-附表3-Unnamed_251
Caption: Click here for additional data file
Genes (21): AAK1, ADORA3, BACE1, BMP6, CASP10, CELA1, CTSS, G6PD, HMGCR, IL10RA, MVK, OPRD1, P2RX7, PDE4B, PLB1, ROCK2, SIGLEC1, SUPT20H, TINAG, TSPO, XDH

Column: Table5.XLSX-附表3-Unnamed_252
Caption: Click here for additional data file
Genes (20): AKR1B1, BDKRB1, BMP6, C4B, CASP10, FBN1, ICOS, IL1R2, IL22RA1, IRAK1, PDE4D, PNP, PPARA, PTGDR, SIRT1, TAP2, TAT, TDRD7, TF, TYR

Column: Table5.XLSX-附表3-Unnamed_253
Caption: Click here for additional data file
Genes (18): ADORA3, BDKRB2, BLK, BTK, C4B, C5AR1, CASP1, FBN1, HMGCR, IL12A, IL12B, ITGAV, MAEL, PDE4A, PDE4B, PRKCB, TDRD1, TSPO

Column: Table5.XLSX-附表3-Unnamed_254
Caption: Click here for additional data file
Genes (20): AAK1, BDKRB2, CELA1, CTSS, DDX25, FRZB, IL12A, IL22RA1, LTB4R, PLA2G1B, PNP, PPARA, RASGRP1, SGPL1, SIRT1, SUPT20H, TNFSF12, TPMT, TXNRD1, WAS

Column: Table5.XLSX-附表3-Unnamed_255
Caption: Click here for additional data file
Genes (20): AKR1B1, BDKRB1, C5, CASP1, CD36, CSF2RA, IL12B, IL22RA1, ITGA4, KLRK1, LTBR, MCL1, PDE4A, PDE4B, PIK3CD, PIWIL1, RASGRP1, SFTPD, TAT, TINAGL1

Column: Table5.XLSX-附表3-Unnamed_256
Caption: Click here for additional data file
Genes (19): C5AR1, CELA1, CTSS, HMGCR, HSPB1, IL12B, IL1R2, LTF, MVK, NLRP12, P2RX7, PIWIL2, PLA2G1B, PNP, S1PR1, SFTPD, SIRT1, TINAG, WAS

Column: Table5.XLSX-附表3-Unnamed_257
Caption: Click here for additional data file
Genes (21): ABCG2, ADORA3, BACE1, C5, CALCA, CASP1, CASP10, CD19, IL1R2, LTB4R, LTF, MAEL, PDE4B, PIK3CD, PPARA, PRKCB, PTGDR, TAT, TDRD7, WAS, XDH

Column: Table5.XLSX-附表3-Unnamed_258
Caption: Click here for additional data file
Genes (21): AAK1, ADORA3, BMP6, C4B, C5, CALCA, CD19, CTSS, ESRRA, KLRK1, LTBR, MUC1, MVK, PDE4A, PNP, PRKCB, ROCK2, S1PR1, SIRT1, TDRD1, TF

Column: Table5.XLSX-附表3-Unnamed_259
Caption: Click here for additional data file
Genes (20): BDKRB1, CASP1, CASP10, CD19, DDX25, DHFR, FBN1, GAK, HSPB1, IL12A, IL1R2, MAPK12, MUC1, MVK, PDE4B, PLA2G1B, PSMB9, PTGDR, ROCK2, SIRT1

Column: Table5.XLSX-附表3-Unnamed_260
Caption: Click here for additional data file
Genes (19): AKR1B1, C4B, C5AR1, CASP10, CTSS, ESRRA, GZMB, MAEL, OPRD1, PDE4B, PIK3CD, PIWIL1, PNP, PRKCB, PSMB9, RASGRP1, SGPL1, TF, TNFRSF13C

Column: Table5.XLSX-附表3-Unnamed_261
Caption: Click here for additional data file
Genes (18): AAK1, BDKRB1, C4B, CASP1, CR1, GZMB, HMGCR, IL12A, ITGAV, LTBR, MAPK12, MCL1, PDE4D, PIWIL2, PNP, ROCK2, S1PR1, SFTPD

Column: Table5.XLSX-附表3-Unnamed_262
Caption: Click here for additional data file
Genes (19): AKR1B1, BDKRB2, C5AR1, CASP1, CD19, CR1, CTSS, G6PD, IL12A, IL1R2, INS, LTF, MAEL, OPRD1, P2RX7, PRKCB, RASGRP1, SGPL1, TNFSF12

Column: Table5.XLSX-附表3-Unnamed_263
Caption: Click here for additional data file
Genes (19): AAK1, BDKRB1, CALCA, CSF3, CTSS, ESRRA, HMGCR, IL1R2, INS, KLRK1, P2RX7, PDE4D, PPARA, PRKCB, RASGRP1, ROCK2, SFTPD, TNFRSF13C, TXNRD1

Column: Table5.XLSX-附表3-Unnamed_264
Caption: Click here for additional data file
Genes (19): BDKRB1, BDKRB2, C5AR1, CSF2RA, CSF3, CTSF, G6PD, GAK, ITGAV, LTF, MAPK12, MCL1, MMP7, MUC1, PDE4A, PRKCB, ROCK2, SFTPD, TSPO

Column: Table5.XLSX-附表3-Unnamed_265
Caption: Click here for additional data file
Genes (19): AKR1B1, C5AR1, CALCA, CELA1, EBP, IL1R2, LTF, MMP7, OPRD1, PLA2G1B, PPARA, PSMB9, ROCK2, SGPL1, STAT1, TF, TNFSF12, TXNRD1, TYR

Column: Table5.XLSX-附表3-Unnamed_266
Caption: Click here for additional data file
Genes (18): BDKRB1, BDKRB2, CALCA, CSF2RA, CTSF, GZMB, HMGCR, ITGA4, KLRK1, LTBR, MUC1, P2RX7, PDE4A, PDE4D, PIK3CD, PRKCB, RAG2, TLR9

Column: Table5.XLSX-附表3-Unnamed_267
Caption: Click here for additional data file
Genes (17): ADORA3, BDKRB2, C5AR1, CELA1, CR1, G6PD, HSPB1, IL22, ITGAV, MUC1, P2RX7, PLA2G1B, PSMB9, ROCK2, S1PR1, STAT1, TXNRD1

Column: Table5.XLSX-附表3-Unnamed_268
Caption: Click here for additional data file
Genes (19): ABCG2, BACE1, CELA1, EBP, GZMB, IL33, INS, ITGA4, P2RX7, PIK3CD, PPARA, PSMB9, SGPL1, SIRT1, SLC6A14, TLR9, TNFRSF13C, TNFSF12, TXNRD1

Column: Table5.XLSX-附表3-Unnamed_269
Caption: Click here for additional data file
Genes (18): ADORA3, BACE1, BDKRB1, CD19, CR1, CSF2RA, CSF3, CTSF, GZMB, IL10RA, IL22, ITGA4, ITGAV, LTBR, PDE4A, PDE4B, S1PR1, TF

Column: Table5.XLSX-附表3-Unnamed_270
Caption: Click here for additional data file
Genes (17): ABCG2, ADORA3, C5AR1, CASP1, CELA1, CR1, DHFR, HSPB1, ICOS, IL33, INS, MMP7, P2RX7, PLA2G1B, SIRT1, TF, TNFSF12

Column: Table5.XLSX-附表3-Unnamed_271
Caption: Click here for additional data file
Genes (17): BACE1, CD19, CSF3, CTSF, CTSS, ESRRA, IL10RA, INS, ITGA4, ITGAV, KLRK1, P2RX7, PDE4B, PIK3CD, RAG2, SIRT1, ZNF627

Column: Table5.XLSX-附表3-Unnamed_272
Caption: Click here for additional data file
Genes (16): ADORA3, BTK, CASP1, CSF3, DHFR, HSPB1, ICOS, ITGAV, MAPK12, MCL1, MMP7, PDE4B, S1PR1, STAT1, TF, TNFSF12

Column: Table5.XLSX-附表3-Unnamed_273
Caption: Click here for additional data file
Genes (15): ABCG2, BACE1, CDH11, CTSF, CTSS, ESRRA, FRZB, IL1R2, MMP7, OPRD1, PNP, RAG2, SIRT1, TLR9, ZNF627

Column: Table5.XLSX-附表3-Unnamed_274
Caption: Click here for additional data file
Genes (15): BTK, CASP1, CD19, CD36, CTSF, HSPB1, IL22, MAPK12, MCL1, PDE4B, PDE4D, PRKCB, RAG2, STAT1, TF

Column: Table5.XLSX-附表3-Unnamed_275
Caption: Click here for additional data file
Genes (14): BACE1, CASP1, DHFR, FRZB, HSPB1, IL1R2, IL33, MCL1, NLRP12, OPRD1, ROCK2, STAT1, TLR9, TSPO

Column: Table5.XLSX-附表3-Unnamed_276
Caption: Click here for additional data file
Genes (14): CD36, CTSS, ESRRA, IL10RA, IL1R2, IL22, PDE4D, PRKCB, SGPL1, SLC36A2, TF, TLR9, TYR, XDH

Column: Table5.XLSX-附表3-Unnamed_277
Caption: Click here for additional data file
Genes (13): BACE1, BDKRB1, BDKRB2, BMP6, ICOS, IL22, IL33, MAPK12, MCL1, NLRP12, PRKCB, ROCK2, TSPO

Column: Table5.XLSX-附表3-Unnamed_278
Caption: Click here for additional data file
Genes (13): BDKRB2, C5AR1, FBN1, IL10RA, IL1R2, IL33, OPRD1, ROCK2, SGPL1, TF, TXNRD1, XDH, ZNF627

Column: Table5.XLSX-附表3-Unnamed_279
Caption: Click here for additional data file
Genes (12): BDKRB1, BMP6, BTK, CSF2RA, DDX25, ICOS, IL10RA, LTB4R, PDE4D, PRKCB, SGPL1, TXNRD1

Column: Table5.XLSX-附表3-Unnamed_280
Caption: Click here for additional data file
Genes (12): BDKRB1, BTK, C5AR1, CELA1, CSF2RA, FBN1, FRZB, ICOS, LTBR, PIWIL1, ROCK2, TSPO

Column: Table5.XLSX-附表3-Unnamed_281
Caption: Click here for additional data file
Genes (12): C5AR1, CD36, CELA1, FRZB, LTB4R, P2RX7, PIWIL2, SGPL1, TAT, TPMT, TYR, ZNF627

Column: Table5.XLSX-附表3-Unnamed_282
Caption: Click here for additional data file
Genes (12): ADORA3, BDKRB1, BDKRB2, BTK, EBP, ITGA4, LTBR, MAEL, NLRP12, PRG4, PTGDR, TINAGL1

Column: Table5.XLSX-附表3-Unnamed_283
Caption: Click here for additional data file
Genes (12): AAK1, ADORA3, C5AR1, CD36, FRZB, LTB4R, P2RX7, SIRT1, TDRD7, TNFRSF13C, TXNRD1, XDH

Column: Table5.XLSX-附表3-Unnamed_284
Caption: Click here for additional data file
Genes (12): BMP6, CD36, CSF2RA, DDX25, GAK, ITGAV, LTB4R, LTBR, NLRP12, PDE4B, PTGDR, SIRT1

Column: Table5.XLSX-附表3-Unnamed_285
Caption: Click here for additional data file
Genes (12): AKR1B1, CELA1, FBN1, LTBR, NLRP12, P2RX7, PDE4B, PIWIL1, PNP, TNFRSF13C, TNFSF12, XDH

Column: Table5.XLSX-附表3-Unnamed_286
Caption: Click here for additional data file
Genes (10): BMP6, CASP1, HMGCR, ITGAV, KLRK1, P2RX7, PIWIL2, TAT, TDRD7, XDH

Column: Table5.XLSX-附表3-Unnamed_287
Caption: Click here for additional data file
Genes (10): AAK1, ADORA3, BMP6, CTSS, FBN1, G6PD, HSPB1, PTGDR, TDRD1, TNFSF12

Column: Table5.XLSX-附表3-Unnamed_288
Caption: Click here for additional data file
Genes (12): CDH11, DDX25, FBN1, GAK, IL1R2, KLRK1, MAEL, MCL1, PPARA, SIRT1, TF, TNFRSF13C

Column: Table5.XLSX-附表3-Unnamed_289
Caption: Click here for additional data file
Genes (11): AAK1, AKR1B1, CDH11, HSPB1, IL1R2, ITGAV, PDE4A, PDE4B, PIWIL1, PRKCB, TDRD7

Column: Table5.XLSX-附表3-Unnamed_290
Caption: Click here for additional data file
Genes (11): AKR1B1, BACE1, HMGCR, HSPB1, PIWIL2, PLA2G1B, PNP, PRKCB, ROCK2, TDRD1, TNFSF12

Column: Table5.XLSX-附表3-Unnamed_291
Caption: Click here for additional data file
Genes (11): BACE1, CASP1, DDX25, G6PD, HMGCR, KLRK1, MAEL, PIK3CD, ROCK2, SGPL1, TF

Column: Table5.XLSX-附表3-Unnamed_292
Caption: Click here for additional data file
Genes (10): AAK1, BDKRB1, CDH11, CTSS, G6PD, PIWIL1, PPARA, S1PR1, SGPL1, TF

Column: Table5.XLSX-附表3-Unnamed_293
Caption: Click here for additional data file
Genes (9): BDKRB1, C5AR1, CD19, GAK, HSPB1, MCL1, PDE4A, PIWIL2, PPARA

Column: Table5.XLSX-附表3-Unnamed_294
Caption: Click here for additional data file
Genes (9): AKR1B1, BACE1, C5AR1, DHFR, EBP, IL1R2, MAEL, PDE4A, PLA2G1B

Column: Table5.XLSX-附表3-Unnamed_295
Caption: Click here for additional data file
Genes (9): AAK1, ESRRA, HMGCR, LTB4R, P2RX7, PIK3CD, PLA2G1B, PRKCB, TF

Column: Table5.XLSX-附表3-Unnamed_296
Caption: Click here for additional data file
Genes (8): G6PD, GAK, ITGAV, LTBR, MAPK12, PIK3CD, ROCK2, S1PR1

Column: Table5.XLSX-附表3-Unnamed_297
Caption: Click here for additional data file
Genes (8): ABCG2, AKR1B1, OPRD1, P2RX7, PPARA, S1PR1, SGPL1, TNFSF12

Column: Table5.XLSX-附表3-Unnamed_298
Caption: Click here for additional data file
Genes (8): ABCG2, BDKRB1, CTSF, DHFR, HMGCR, PDE4A, PDE4D, PTGDR

Column: Table5.XLSX-附表3-Unnamed_299
Caption: Click here for additional data file
Genes (8): C5AR1, CD19, ESRRA, G6PD, HSPB1, PLA2G1B, TNFRSF13C, TSPO

Column: Table5.XLSX-附表3-Unnamed_300
Caption: Click here for additional data file
Genes (8): BACE1, BDKRB2, DHFR, EBP, ITGAV, MAPK12, PIK3CD, PPARA

Column: Table5.XLSX-附表3-Unnamed_301
Caption: Click here for additional data file
Genes (8): ESRRA, OPRD1, P2RX7, PDE4A, S1PR1, TF, TNFSF12, TXNRD1

Column: Table5.XLSX-附表3-Unnamed_302
Caption: Click here for additional data file
Genes (7): CD19, CSF2RA, ITGAV, KLRK1, MAPK12, PDE4D, PLA2G1B

Column: Table5.XLSX-附表3-Unnamed_303
Caption: Click here for additional data file
Genes (7): CELA1, DHFR, HSPB1, OPRD1, PIK3CD, TNFSF12, TSPO

Column: Table5.XLSX-附表3-Unnamed_304
Caption: Click here for additional data file
Genes (7): BACE1, CTSF, ESRRA, ITGA4, PDE4D, S1PR1, TYR

Column: Table5.XLSX-附表3-Unnamed_305
Caption: Click here for additional data file
Genes (7): ABCG2, ADORA3, BDKRB2, HSPB1, MAPK12, TF, TSPO

Column: Table5.XLSX-附表3-Unnamed_306
Caption: Click here for additional data file
Genes (6): BACE1, CD19, OPRD1, SIRT1, TXNRD1, TYR

Column: Table5.XLSX-附表3-Unnamed_307
Caption: Click here for additional data file
Genes (6): BDKRB2, CSF2RA, DHFR, PDE4B, PDE4D, TF

Column: Table5.XLSX-附表3-Unnamed_308
Caption: Click here for additional data file
Genes (5): ESRRA, PNP, TAT, TSPO, TXNRD1

Column: Table5.XLSX-附表3-Unnamed_309
Caption: Click here for additional data file
Genes (5): BDKRB2, CASP1, CSF2RA, ITGA4, MAPK12

Column: Table5.XLSX-附表3-Unnamed_310
Caption: Click here for additional data file
Genes (5): CELA1, CTSS, OPRD1, SIRT1, TXNRD1

Column: Table5.XLSX-附表3-Unnamed_311
Caption: Click here for additional data file
Genes (5): CSF2RA, MCL1, PDE4B, PDE4D, TAT

Column: Table5.XLSX-附表3-Unnamed_312
Caption: Click here for additional data file
Genes (5): CELA1, IL1R2, ITGA4, PNP, TSPO

Column: Table5.XLSX-附表3-Unnamed_313
Caption: Click here for additional data file
Genes (5): ADORA3, BDKRB2, CASP1, ITGA4, PRKCB

Column: Table5.XLSX-附表3-Unnamed_314
Caption: Click here for additional data file
Genes (5): ADORA3, CTSS, ROCK2, SIRT1, TXNRD1

Column: Table5.XLSX-附表3-Unnamed_315
Caption: Click here for additional data file
Genes (5): CSF2RA, MCL1, PDE4B, SGPL1, SIRT1

Column: Table5.XLSX-附表3-Unnamed_316
Caption: Click here for additional data file
Genes (5): BDKRB1, CELA1, IL1R2, PDE4B, PNP

Column: Table5.XLSX-附表3-Unnamed_317
Caption: Click here for additional data file
Genes (5): C5AR1, CASP1, ITGA4, PNP, PRKCB

Column: Table5.XLSX-附表3-Unnamed_318
Caption: Click here for additional data file
Genes (5): ADORA3, CASP1, CTSS, LTB4R, ROCK2

Column: Table5.XLSX-附表3-Unnamed_319
Caption: Click here for additional data file
Genes (5): CTSS, LTBR, MCL1, SGPL1, SIRT1

Column: Table5.XLSX-附表3-Unnamed_320
Caption: Click here for additional data file
Genes (5): BDKRB1, IL1R2, MCL1, P2RX7, PDE4B

Column: Table5.XLSX-附表3-Unnamed_321
Caption: Click here for additional data file
Genes (5): C5AR1, IL1R2, PNP, PRKCB, PTGDR

Column: Table5.XLSX-附表3-Unnamed_322
Caption: Click here for additional data file
Genes (5): CASP1, EBP, PRKCB, ROCK2, TNFRSF13C

Column: Table5.XLSX-附表3-Unnamed_323
Caption: Click here for additional data file
Genes (5): CTSS, ITGAV, LTBR, ROCK2, SGPL1

Column: Table5.XLSX-附表3-Unnamed_324
Caption: Click here for additional data file
Genes (5): BDKRB1, MCL1, P2RX7, SGPL1, TNFSF12

Column: Table5.XLSX-附表3-Unnamed_325
Caption: Click here for additional data file
Genes (5): BDKRB1, C5AR1, IL1R2, KLRK1, PTGDR

Column: Table5.XLSX-附表3-Unnamed_326
Caption: Click here for additional data file
Genes (5): C5AR1, CDH11, ITGAV, LTB4R, PRKCB

Column: Table5.XLSX-附表3-Unnamed_327
Caption: Click here for additional data file
Genes (5): HSPB1, LTB4R, LTBR, ROCK2, TNFSF12

Column: Table5.XLSX-附表3-Unnamed_328
Caption: Click here for additional data file
Genes (5): BACE1, KLRK1, LTBR, P2RX7, SGPL1

Column: Table5.XLSX-附表3-Unnamed_329
Caption: Click here for additional data file
Genes (5): BDKRB1, CDH11, P2RX7, PTGDR, TF
